Paper: PMC7428373
Gene lists read by software from the paper's tables and supplementary files (Rummagene). Names were converted to human gene symbols, whatever the organism studied; row order is not kept.

Column: 10-1055-a-1056-3148.nxml--Unnamed_0
Caption: IL-10, IL-17, and IFN-γ expression. Sequences of the study primer sequences are summarized in **Table 1**  Table 1 Primer sequences for real-time PCRTP53ReverseLIFIL-10IL-17IL-4IFN-γβ-actin
Genes (5): TP53 IL10 IL17A IL4 LIF
